Paper: PMC9277253
Source: Rummagene, which extracts columns of genes from supplementary tables. Genes are given as human symbols even where the study used another organism, and not in the table's order.

Column: CAS-113-2232-s002.docx-1-Gene
Caption: Details are clarified in **Supplemental Materials and Methods**  Supplementary Material  Click here for additional data file
Genes (7): CD274, CDH1, CDH2, FOSL1, GAPDH, SNAI2, VIM
